Gene lists read by software from the paper's tables and supplementary files (Rummagene). Names were converted to human gene symbols, whatever the organism studied; row order is not kept.

Genes (90): QTRT2, GET1, HSD3B7, THG1L, RHOJ, ARRDC3, SLC39A11, DYTN, PIK3R1, S100A11, TP53, DDX25, RHPN2, SOCS4, PIK3CA, CHD4, CCSAP, RBMS2, SPINDOC, OR51E2, OR1D2, ICOS, CTNNB1, STAT1, CPEB4, SPATA24, CASP10, TCAP, STRA6, STK32A, SS18L1, LHX6, NELFA, XYLT1, KLRF2, PPIG, CPLX4, PPP2R1A, PTEN, HNRNPC, ADNP, GARIN1B, CFAP74, VAMP8, GPR15LG, MCU, SLC26A2, GSTA5, UPF3B, FBXW7, ALG14, PLG, ELAVL3, HAO2, TLR10, CALML5, RB1, ZNF621, PADI3, TYW3, POLH, PLVAP, PPM1A, RWDD2B, GALNT1, TMEM212, GANC, DDX21, YIPF3, CETN3, TENT5D, IL24, PACRG, AGPAT5, ELMOD2, CATSPERT, LRRC17, ARFIP1, NAA15, RNPEPL1, AP1S1, KRAS, TMEM69, ZC2HC1A, ZER1, CREB5, IFIT5, MAGEB6, LMAN2L, ARFGEF2
Column: bty511_supplementary_table_5.xlsx-UCEC-ensembl_gene_id; bty511_supplementary_table_5.xlsx-UCEC-hgnc_symbol
Caption: S4. Top-50 candidates for ncdDetect and ExInAtor for all cancer-specific cohorts are presented in **Supplementary Table S5**  Click here for additional data file

Genes (90): LAMC3, TAS2R19, RPL10A, KRTAP3-3, ZNF211, OR11H12, DLGAP2, CDH8, AGR2, SLCO1B3, RIC3, NUP93, CCDC188, C9orf72, RAD51B, NDUFV2, GALNT18, SLCO1B3-SLCO1B7, CACNA2D1, CYRIB, ESR1, PARD6B, PTPRR, THAP7, TTC9, DNASE2, A2M, PA2G4, PDSS1, POTEG, XPR1, GOLGA8S, USP28, NALF1, RBBP6, EPHB1, SOX6, OR4M1, KCNJ6, KCNA4, CD3D, GXYLT1, ROPN1B, PABPC1, HECTD3, DCLRE1C, PLXDC2, GZMM, DCC, NCK1, ABHD4, SGCD, CNST, AKT1, ITGBL1, C6orf47, GRID2, SYTL3, SLC23A2, FAM227B, CPS1, ANKRD24, DRC2, OR9Q1, POF1B, NR6A1, PIK3C2G, PLCE1, LSAMP, SNAI2, POLA1, SLC8A1, CMIP, CELF5, NANS, FUT3, BTBD9, PIEZO2, ALPK2, ASRGL1, TMC1, FHOD3, BRAF, ASAP2, SCAP, ACYP2, EPHA6, RNF111, PSMC3IP, TAF1
Column: bty511_supplementary_table_5.xlsx-THCA-ensembl_gene_id
Caption: S4. Top-50 candidates for ncdDetect and ExInAtor for all cancer-specific cohorts are presented in **Supplementary Table S5**  Click here for additional data file

Genes (90): C9orf72, BRAF, C6orf47, PARD6B, DCC, TTC9, PLCE1, ZNF211, LAMC3, PTPRR, GALNT18, AGR2, CMIP, SLC23A2, THAP7, LSAMP, KRTAP3-3, TAF1, DLGAP2, RNF111, FUT3, GXYLT1, ESR1, POLA1, GZMM, SLC8A1, XPR1, ASAP2, CD3D, RPL10A, NUP93, CPS1, SGCD, RAD51B, TAS2R19, KCNJ6, TMC1, HECTD3, CELF5, ROPN1B, PABPC1, CDH8, EPHA6, PLXDC2, SLCO1B3, NDUFV2, PIEZO2, PIK3C2G, NCK1, GOLGA8S, DNASE2, CYRIB, FAM227B, PA2G4, POF1B, EPHB1, OR4M1, SYTL3, SNAI2, DRC2, NR6A1, NANS, OR11H12, BTBD9, SCAP, TBC1D7, ABHD4, CCL23, KCNA4, CACNA2D1, ALPK2, OR9Q1, ITGBL1, GRID2, A2M, ASRGL1, USP28, NALF1, RIC3, SOX6, ACYP2, CNST, AKT1, DCLRE1C, ANKRD24, PSMC3IP, PDSS1, POTEM, RBBP6, FHOD3
Column: bty511_supplementary_table_5.xlsx-THCA-hgnc_symbol
Caption: S4. Top-50 candidates for ncdDetect and ExInAtor for all cancer-specific cohorts are presented in **Supplementary Table S5**  Click here for additional data file

Genes (93): PCDHGA11, ZC3HAV1, TNK1, RPL8, GARIN5B, ANKRD24, CDCP1, SALL3, PRKX, PDP2, NF1, VPS53, VWC2L, PRSS3, HIF3A, FAM227B, ATF5, ADD2, SMIM7, TMEM230, ABI3, FCGR3A, STAB1, SPACA4, SPARCL1, OR6C76, IRF3, IDH1, PCDHGA5, STAT6, SHISAL1, ADAM28, PLXDC2, WIZ, PPP1R13L, DLX2, MRPL19, DSG3, DCLK3, ALG6, PGM2L1, SLC7A11, PCDHGA7, YY1AP1, GALNT18, ZNF768, MMP20, PKDREJ, TCF12, PPP6C, HAGH, BRAF, PCDHGA1, PCDHGB3, ZNF592, CPZ, TPRG1, GNA11, PCDHGA8, MMEL1, RERG, SLC22A23, FBLN5, TNFRSF8, NUP54, TP53, CSNK1G2, EMB, NPLOC4, ELFN2, RNF130, PCDHGA2, KNSTRN, IL16, ZNF346, PHC1, IRF6, CFAP65, PLD3, TLN1, NRAS, CIART, RPH3AL, CTSA, NPFF, OR13C8, BAD, PTEN, CDKN2A, RAC1, IARS2, TTI1, MECR
Column: bty511_supplementary_table_5.xlsx-SKCM-ensembl_gene_id; bty511_supplementary_table_5.xlsx-SKCM-hgnc_symbol
Caption: S4. Top-50 candidates for ncdDetect and ExInAtor for all cancer-specific cohorts are presented in **Supplementary Table S5**  Click here for additional data file

Genes (93): STRN4, CTNNA2, CDK13, ANO7, NFIB, NCS1, ANKRD36, NPAS3, DHRS13, SORD, HUS1, GALNT10, SOX17, KRTAP13-4, TTC39B, GRXCR2, FAM222B, MSL2, OR52E2, PAX4, TNRC6B, PCDHB5, ESCO1, ANK1, CCDC171, AFF2, SRSF1, RXRG, CREG2, RFX6, ENGASE, CNTN5, SCN7A, QTMAN, HAPLN1, GALK2, DACH2, NFIC, TPPP2, TAOK1, MGAT4C, VDR, EEF1G, ACVR1B, VAMP7, SEMA3A, MUC4, LCE1D, CCNG1, LINGO2, CNTNAP5, MAPKAPK5, COL11A1, ZNF713, MYBPHL, PCDH18, NKIRAS1, CERK, ANK3, SP1, SPOP, RBMXL1, DMD, AXIN1, OLFM3, PLCB4, PCDH11X, RYBP, ERCC2, PKN2, SOX12, VANGL2, NPIPB6, GRIK2, BRWD1, SLC30A10, PUM2, GSTA2, LINGO1, GABRG1, CDHR1, ABCB5, AHRR, TRAF2, ZNF160, HIPK3, SPHKAP, MFSD8, MICU1, OR2M2, FRG1, XTBD1, KIAA0825
Column: bty511_supplementary_table_5.xlsx-PRAD-ensembl_gene_id
Caption: S4. Top-50 candidates for ncdDetect and ExInAtor for all cancer-specific cohorts are presented in **Supplementary Table S5**  Click here for additional data file

Genes (94): CTNNA2, PCDH18, PAX4, RFX6, ANO7, CNTNAP5, MGAT4C, TPPP2, DACH2, NKIRAS1, CNTN5, LCE1D, TUBB8, QTMAN, ENGASE, NFIC, GABRG1, ACVR1B, CDHR1, GSTA2, NCS1, PLCB4, CCDC171, PCDHB5, RBMXL1, ANKRD36, TTC39B, VDR, FAM222B, ANK3, ABCB5, PCDH11X, ZNF160, GRXCR2, MYBPHL, HIPK3, LINGO1, SEMA3A, OR52E2, ANK1, CERK, MICU1, OLFM3, STRN4, VAMP7, XTBD1, SPHKAP, KIAA0825, AFF2, MAPKAPK5, VANGL2, ESCO1, BRWD1, SLC30A10, NPAS3, GALNT10, SCN7A, COL11A1, RXRG, CREG2, SPOP, OR2M2, CDK13, SORD, GALK2, NFIB, TNRC6B, SOX17, HUS1, HAPLN1, PKN2, MUC4, RYBP, SP1, ZNF713, MFSD8, AXIN1, LINGO2, DHRS13, TRAF2, FRG1, SRSF1, NPIPB6, SOX12, CCNG1, EEF1G, PUM2, DMD, GRIK2, TAOK1, KRTAP13-4, MSL2, ERCC2, AHRR
Column: bty511_supplementary_table_5.xlsx-PRAD-hgnc_symbol
Caption: S4. Top-50 candidates for ncdDetect and ExInAtor for all cancer-specific cohorts are presented in **Supplementary Table S5**  Click here for additional data file

Genes (93): NRSN2, C2orf78, GLT1D1, CASP2, N4BP2L2, TUFT1, SEPTIN7, NFAM1, HAVCR2, CREBBP, CALN1, NOTCH1, BPHL, PCDHGB7, KATNIP, PDYN, STK32B, RTF1, NAA30, INTU, RBMS1, CLDN16, FCGR3A, RAD9A, ACER3, EIF4G3, SPCS1, ULBP1, AFAP1, CYP2C19, SNAP47, FKBP3, CCDC14, KLHL1, OR10A4, METTL25, PTPN4, MAGEA11, PCDHGA11, FBXL20, DSG1, PRDM5, NSUN2, VWA5B1, ZNF205, HNRNPCL1, CARD18, OR2G6, TOX2, TBCC, PAAF1, PRMT7, MTCP1, KMT2D, NFE2L2, ZNF521, KRTAP19-5, WARS2, TLR6, PLB1, NIF3L1, ICA1, PCDHGA8, STYXL2, TP53, APBA2, FCF1, RPL8, ZNF462, MTERF4, VAV1, BAIAP3, BCLAF1, MAPKAPK5, R3HDML, ZHX2, SWI5, PIK3CA, ATG7, CDKN2A, ZNF831, PPARGC1A, RIOK3, PCDHGA2, VXN, ANKS1A, ZNF146, EEF2KMT, KLHDC10, STN1, GCFC2, CNOT2, ZDHHC1
Column: bty511_supplementary_table_5.xlsx-LUSC-ensembl_gene_id
Caption: S4. Top-50 candidates for ncdDetect and ExInAtor for all cancer-specific cohorts are presented in **Supplementary Table S5**  Click here for additional data file

Genes (91): PTPN4, VXN, CREBBP, CYP2C19, NIF3L1, ANKS1A, ZNF462, ULBP1, PDYN, CALN1, ICA1, GCFC2, PCDHGA2, KRTAP19-5, MAGEA11, HAVCR2, CDKN2A, WARS2, RAD9A, STN1, PIK3CA, PRDM5, OR10A4, TUFT1, NOTCH1, VWA5B1, KLHL1, KATNIP, ATG7, SWI5, RBMS1, DSG1, RIOK3, CARD18, EIF4G3, APBA2, OR2G6, ZNF521, AFAP1, PRMT7, TLR6, PCDHGB7, FKBP3, ACER3, HNRNPCL1, CASP2, PCDHGA8, NRSN2, METTL25, NFE2L2, MTCP1, GLT1D1, BCLAF1, BPHL, RTF1, FCGR3A, N4BP2L2, CCDC14, NAA30, TOX2, NFAM1, MAPKAPK5, SNAP47, SPCS1, PCDHGA11, C2orf78, PPARGC1A, NSUN2, ZNF205, STK32B, RPL8, ZDHHC1, PAAF1, TP53, KLHDC10, VAV1, TBCC, R3HDML, BAIAP3, CNOT2, ZNF146, FBXL20, ZNF831, EEF2KMT, FCF1, PLB1, CLDN16, MTERF4, INTU, KMT2D, ZHX2
Column: bty511_supplementary_table_5.xlsx-LUSC-hgnc_symbol
Caption: S4. Top-50 candidates for ncdDetect and ExInAtor for all cancer-specific cohorts are presented in **Supplementary Table S5**  Click here for additional data file

Genes (84): DESI2, IDS, DDRGK1, ASXL3, OR8D1, CNTLN, TREH, MFSD8, SUN1, MS4A18, PCDHGA3, VPS13D, PTH2R, BAG4, ARMC3, BCL2L11, CDYL, DMRT1, DBN1, KRTAP15-1, STK11, PCDHA1, DTWD2, OLAH, PRKCB, UQCC1, KEAP1, SETBP1, ZNF679, HMGB1, AKT2, HUS1B, IL10RB, MSANTD3, RREB1, MAP2K1, IFNL3, CCR8, ARID3C, SLC39A6, FLCN, EIF2B3, PCDHA3, EVI2A, DPF2, KCNK18, ANKHD1-EIF4EBP3, PCDHA7, ANKRD36, IGSF10, OR4E2, COLQ, PXDNL, MALRD1, NEU4, SLC9A7, DLD, TP53, URM1, CYP2C18, SH3BP4, VPS33A, DACT1, CASP8, PCDHGA2, AOX1, PIGL, HAUS2, KRAS, ZSCAN20, RBM10, ANKHD1, SMARCA4, RALYL, ZFHX4, HRH4, PCDHA10, PCMTD1, OR52E4, OR56A4, PCDHA6, SKAP1, EPG5, PCDHGA10
Column: bty511_supplementary_table_5.xlsx-LUAD-ensembl_gene_id
Caption: S4. Top-50 candidates for ncdDetect and ExInAtor for all cancer-specific cohorts are presented in **Supplementary Table S5**  Click here for additional data file

Genes (85): KRTAP15-1, SLC9A7, PCDHA7, HRH4, DBN1, IDS, HAUS2, AKT2, MSANTD3, VPS13D, MAP2K1, OR52R1, ANKHD1-EIF4EBP3, OR56A4, ANKHD1, IGSF10, SH3BP4, PCDHGA2, URM1, DTWD2, FLCN, DLD, ANKRD36, RALYL, DACT1, ZNF679, PRKCB, MFSD8, SKAP1, UQCC1, COLQ, EPG5, PXDNL, MS4A18, HUS1B, CASP8, AOX1, PCDHA6, EVI2A, ZSCAN20, PCDHGA3, TREH, KRAS, OLAH, ARMC3, RREB1, PCMTD1, CDYL, PTH2R, SLC39A6, STK11, ASXL3, CNTLN, SMARCA4, KEAP1, PCDHA3, DDRGK1, BCL2L11, DMRT1, SETBP1, ZFHX4, OR52E4, HMGB1, TP53, OR8D1, CYP2C18, DESI2, RBM10, IFNL3, KCNK18, BAG4, PCDHGA10, CCR8, NEU4, DPF2, PCDHA1, PCDHA10, EIF2B3, OR4E2, VPS33A, ARID3C, MALRD1, SUN1, PIGL, IL10RB
Column: bty511_supplementary_table_5.xlsx-LUAD-hgnc_symbol
Caption: S4. Top-50 candidates for ncdDetect and ExInAtor for all cancer-specific cohorts are presented in **Supplementary Table S5**  Click here for additional data file

Genes (91): COL21A1, AKT3, DOK6, SIT1, MYT1, PTEN, BCOR, TCF7L2, CTBP1, PKHD1, CFAP70, SLC22A8, TAOK1, CWF19L2, PTPN11, OR1C1, LRP1B, CEACAM1, RABGAP1L, DCTD, DUSP22, UQCC2, SEMA3A, DCC, IDH1, CPS1, KCNQ5, KRT33B, CDKN2C, RAB17, PPP2R3A, TUBB4B, FMO1, RERG, CATSPERE, LARGE1, ABCA5, IGFBP2, ADAM7, CDH11, DDAH1, OR1A1, RPH3A, AKR1C3, UNC5D, CFAP61, XPO6, STOM, KIAA1671, ANO4, FER1L6, GIMAP6, CFAP92, NPY4R, SGCZ, OR4K15, MEI4, GPC6, CALN1, APOLD1, SIPA1L2, CEP295, EEF1A1, RAET1L, CIC, PSKH1, CYP26B1, GRIK2, CLN8, PCDHGC5, CECR2, SLC22A5, IDI1, TP53, PCSK2, TOR1A, FUBP1, FAM50B, FOCAD, GRM8, FSTL5, MAP2K3, KSR2, SIPA1L3, PIMREG, OBSCN, MAP3K7CL, SLC35G5, TRPC7, TCF4, HEPACAM2
Column: bty511_supplementary_table_5.xlsx-LGG-ensembl_gene_id
Caption: S4. Top-50 candidates for ncdDetect and ExInAtor for all cancer-specific cohorts are presented in **Supplementary Table S5**  Click here for additional data file

Genes (94): CDKN2C, MYT1, STOM, HEPACAM2, XPO6, SLC22A8, ADAM7, CIC, FER1L6, RPH3A, OR1C1, RERG, RABGAP1L, OR13C2, PTPN11, TUBB4B, TAOK1, GIMAP6, MEI4, CFAP61, DUSP22, APOLD1, SLC35G5, DCC, PTEN, FAM50B, CLN8, GRM8, CWF19L2, CALN1, AKR1C3, GRIK2, CEP295, CFAP70, GSE1, PSKH1, GPC6, DDAH1, LARGE1, FSTL5, AKT3, EEF1A1, KCNQ5, DCTD, TCF7L2, SEMA3A, ANO4, UQCC2, IDI1, TCF4, DOK6, ABCA5, TRPC7, SLC22A5, FMO1, MAP3K7CL, RAET1L, IGFBP2, MAP2K3, BCOR, CECR2, CDH11, FUBP1, COL21A1, PPP2R3A, FOCAD, PCDHGC5, CATSPERE, CEACAM1, PIMREG, OR1A1, SIPA1L3, IDH1, CPS1, PCSK2, SIT1, CFAP92, UNC5D, LRP1B, OR8K3, KRT33B, KIAA1671, OBSCN, SGCZ, KSR2, CTBP1, TP53, PKHD1, RAB17, SIPA1L2, TOR1A, CYP26B1, OR4K15, NPY4R
Column: bty511_supplementary_table_5.xlsx-LGG-hgnc_symbol
Caption: S4. Top-50 candidates for ncdDetect and ExInAtor for all cancer-specific cohorts are presented in **Supplementary Table S5**  Click here for additional data file

Genes (89): MSR1, PODXL, SETD2, INSIG2, CLEC12A, NFIX, RABGAP1L, ELF2, CFH, VHL, ANKRD36C, BCKDHB, PARP11, OR11A1, DISP3, CEP19, EIF5A, IST1, TM2D2, SSH2, LCE1F, LMO7, SINHCAF, ARHGAP26, PLCB4, GLS, BCAS1, LGSN, PPP2CA, HYCC2, GPM6B, CKS2, RAPGEFL1, CALM1, LSM7, IQGAP1, ADAMTSL1, ST8SIA1, AIFM1, HSP90AA1, NHS, GABRA5, RBL2, GNG7, TAS2R60, RFPL2, DAAM1, FAM107B, FMNL3, SURF1, STAG2, DNPEP, TIMMDC1, SMARCB1, UBB, SH3TC2, ANXA7, PLCXD3, PITHD1, TAB2, NUB1, SLC35G3, RBFOX1, PLA2G4A, MRE11, KANSL1, TM4SF19, ACTB, PBRM1, SDK1, BBOX1, ELF1, LSAMP, C6orf58, RNF212, SUV39H2, FASTKD1, CFAP210, DOCK11, SCP2D1, PRSS3, CD300LF, GK5, ZDHHC16, CRISP1, MFAP5, ACTL9, DNAJC24, CPNE7
Column: bty511_supplementary_table_5.xlsx-KIRC-ensembl_gene_id
Caption: S4. Top-50 candidates for ncdDetect and ExInAtor for all cancer-specific cohorts are presented in **Supplementary Table S5**  Click here for additional data file

Genes (91): FAM107B, AIFM1, PODXL, PLCB4, LSM7, BCAS1, HEATR9, SETD2, PRSS3, RBL2, C6orf58, VHL, IST1, SLC35G3, CALM1, GPM6B, NHS, SMARCB1, TAB2, ZDHHC16, ACTB, PARP11, SDK1, DAAM1, TM4SF19, LCE1F, EIF5A, ELF1, GABRA5, FASTKD1, RBFOX1, ANXA7, UBB, FMNL3, CFAP210, SINHCAF, BCKDHB, CRISP1, PBRM1, ANKRD36C, ELF2, MSR1, CFH, PLA2G4A, KANSL1, RFPL2, ST8SIA1, TM2D2, BBOX1, RABGAP1L, STAG2, GLS, MFAP5, LSAMP, ADAMTSL1, NFIX, HSP90AA1, OR11A1, TAS2R60, HYCC2, DNPEP, RAPGEFL1, SUV39H2, PPP2CA, ARHGAP26, LGSN, SH3TC2, TIMMDC1, SURF1, PITHD1, SSH2, CCDC163, DOCK11, LMO7, CKS2, DISP3, CEP19, CD300LF, INSIG2, SCP2D1, NUB1, PLCXD3, MRE11, IQGAP1, GK5, GNG7, CLEC12A, CPNE7, RNF212, DNAJC24, ACTL9
Column: bty511_supplementary_table_5.xlsx-KIRC-hgnc_symbol
Caption: S4. Top-50 candidates for ncdDetect and ExInAtor for all cancer-specific cohorts are presented in **Supplementary Table S5**  Click here for additional data file

Genes (91): KRTAP4-7, SPANXN4, OXCT2, CRISP1, TBC1D5, SLC29A4, GNG4, ATP6V0A4, TSC2, OR10H2, PPP1R2, ALKBH2, TMPRSS15, MRGPRX3, NEK10, KCNN3, L3MBTL4, ERBB4, CEP19, ANKRD36C, UQCR11, HOXA9, ANKS1B, UBR4, SERPINB12, ARID1B, TNRC6B, PKD1L2, TBC1D13, TNFSF13, MGAT4C, OR6A2, NTRK3, RBX1, UCP2, NAV3, GLRA3, MROH2B, FOXI1, KIAA0040, VWA7, FMN1, DSCAM, TP53, PCNA, HDAC11, AGAP1, RPRD2, SAMD8, ADAMTS2, STAG2, GZMK, PLEKHH1, PRELID2, PHEX, SHBG, TMIGD3, OR5AK2, ASPNAT, HEG1, HLA-DQB1, PPP6C, PTEN, TMIGD1, HAS3, LDLR, UNC5C, GABRB3, SLC6A6, ZFP62, CD109, TMEM132D, DDX24, HCN1, LRRIQ4, SLIT2, ELMO1, PCDH1, HBG2, LIMCH1, SLC17A8, SMCO2, FOXO1, FNBP1, KRTAP5-8, SCFD1, NEGR1, SEMA3A, KRTAP9-1, NAV2, JMJD1C
Column: bty511_supplementary_table_5.xlsx-KICH-ensembl_gene_id; bty511_supplementary_table_5.xlsx-KICH-hgnc_symbol
Caption: S4. Top-50 candidates for ncdDetect and ExInAtor for all cancer-specific cohorts are presented in **Supplementary Table S5**  Click here for additional data file

Genes (90): IGFN1, LHX4, GALNT6, GATAD2B, BRWD3, LDLRAD2, HPSE2, GXYLT1, NEK1, ZNF407, RABL3, PLG, NACC1, ZNF273, POLD3, SPAG7, EFCAB12, SFN, RAPGEF3, MAGI3, CSNK1A1, IQCH, MYO5B, RETREG3, FMOD, ASPSCR1, PFDN1, SEC24C, CYLD, ANK3, EP300, ZCCHC17, MYO1D, BBX, NPY5R, PCDHGA1, KLF12, RALGPS1, AAK1, UBE2L3, ZCCHC2, LRRTM1, YES1, MYH9, ZNF211, ZNF714, HNRNPA3, FAM193A, STX12, VSIG10, GGACT, SERPING1, ADAMTS15, CHODL, LAMB4, PCDHGA9, FLOT2, C6orf58, PABPC3, PTGER2, PDGFRL, JAKMIP3, PTX4, NRIP1, RFPL3, RBBP4, FSCN3, PHLPP1, TIPE3, HELLS, BNIP5, PIK3CA, FGFR3, ENPP3, TP53, PARM1, TRIP11, CIT, TAS2R31, PPP1R9A, SLC39A11, ZNF322, PROS1, MND1, DRD3, CDKN2A, SLC44A1, TULP3, PTPRS, UNC5D
Column: bty511_supplementary_table_5.xlsx-HNSC-ensembl_gene_id
Caption: S4. Top-50 candidates for ncdDetect and ExInAtor for all cancer-specific cohorts are presented in **Supplementary Table S5**  Click here for additional data file

Genes (91): ZNF714, ZNF273, CDKN2A, PIK3CA, LDLRAD2, MYO5B, PROS1, JAKMIP3, ZCCHC2, PLG, NEK1, DRD3, EFCAB12, PTX4, ADAMTS15, VSIG10, NPY5R, ZNF211, MAGI3, YES1, RALGPS1, GXYLT1, PCDHGA9, C6orf58, UBE2L3, ANK3, SFN, MYH9, CSNK1A1, HPSE2, PTGER2, TRIP11, PPP1R9A, STX12, GGACT, PTPRS, PALM2AKAP2, PABPC3, FAM193A, PCDHGA1, TP53, SEC24C, UNC5D, RBBP4, TAS2R31, IQCH, ZCCHC17, LHX4, CIT, SPAG7, GALNT6, NACC1, BNIP5, ASPSCR1, FMOD, MND1, FGFR3, MYO1D, BBX, PFDN1, NRIP1, KLF12, HELLS, TULP3, SLC39A11, TIPE3, EP300, LRRTM1, RABL3, ENPP3, PHLPP1, HNRNPA3, POLD3, SERPING1, AAK1, ZNF407, GATAD2B, BRWD3, IGFN1, PDGFRL, PARM1, CHODL, SLC44A1, CYLD, LAMB4, RAPGEF3, ZNF322, RFPL3, FLOT2, FSCN3, RETREG3
Column: bty511_supplementary_table_5.xlsx-HNSC-hgnc_symbol
Caption: S4. Top-50 candidates for ncdDetect and ExInAtor for all cancer-specific cohorts are presented in **Supplementary Table S5**  Click here for additional data file

Genes (89): NYAP2, RGL4, EVA1A, FGF14, ANKEF1, SPOCK3, FXN, DCLK1, CAMK1D, MPP7, FRG1, ANKRD36C, NPIPA5, NKIRAS1, ZNF3, DLGAP2, ZNF804A, MT1HL1, PNMA8A, UTP25, ARHGAP5, MGAM2, ZNF33B, LRRC31, PRSS3, POU2F2, NDUFS2, NELL1, PDIA3, COLQ, HSD11B1, POLD4, A1BG, HMGCLL1, SPIC, GRIN2B, CTSG, EGFR, SRGAP1, CYP4F3, UGGT1, SLC38A11, RAB28, ACKR2, C8orf34, ZNF208, MPPED2, OR4D11, MDGA2, AS3MT, OR5W2, GXYLT1, MT1A, TGFA, PNPLA8, CHEK2, IPCEF1, HCN1, TENM1, MS4A2, KHDRBS2, OR2W3, CDK13, IDH1, LGI2, TTLL11, DOCK5, PCDHGB3, SLC17A7, SPATA3, PRPF40B, PCDHGA7, PPARA, PTEN, MSN, NPR1, SEMA3C, PDE1A, RHPN1, BMPR1A, SSR2, NFIB, SPTA1, PCDHA8, ZNF493, NXN, TIMCC, TLL1, TP53
Column: bty511_supplementary_table_5.xlsx-GBM-ensembl_gene_id; bty511_supplementary_table_5.xlsx-GBM-hgnc_symbol
Caption: S4. Top-50 candidates for ncdDetect and ExInAtor for all cancer-specific cohorts are presented in **Supplementary Table S5**  Click here for additional data file

Genes (79): C19orf25, CHRNA3, TP53, LPXN, OST4, ZNF721, RETREG1, KYAT3, CHRND, SHMT1, SPMIP3, AKAP14, ZNF101, KCNMB2, KCNN3, SYAP1, PCDHGB6, TSPAN14, KRTAP9-8, PIK3CA, ZNF726, ATM, CCDC28A, NPR2, NIM1K, ZNF709, PTEN, ACVR1B, GPR87, IL10RB, CTNNB1, ARV1, NUDT13, B2M, SMAD4, TGFBR2, FBXW7, ZNF729, KIF6, MAP2K4, PGGT1B, PDIA3, NT5C3A, SDHAF2, ABAT, VARS1, KIAA0825, KCNA2, PCDHGA4, IFNAR2-IL10RB, BEND2, CDK14, ZNF846, ADAMDEC1, SPZ1, SMKR1, RYK, EFTUD2, STX7, APC, ZNF677, GDA, ODAPH, TMEM273, SHLD1, FRS3, KLRK1, PTPN2, TMPO, SAXO2, KRAS, APOBEC3C, ZNF14, PGAP1, UBE2A, ZNF879, RORB, SLC26A5, WDR5B
Column: bty511_supplementary_table_5.xlsx-CRC-ensembl_gene_id
Caption: S4. Top-50 candidates for ncdDetect and ExInAtor for all cancer-specific cohorts are presented in **Supplementary Table S5**  Click here for additional data file

Genes (79): TSPAN14, LPXN, PCDHGB6, CTNNB1, KRTAP9-8, ZNF101, ZNF677, C19orf25, KCNMB2, AKAP14, UBE2A, ABAT, SAXO2, KCNN3, ADAMDEC1, CCDC28A, WDR5B, ODAPH, PGGT1B, STX7, KCNA2, PGAP1, SYAP1, SMAD4, CHRNA3, SPMIP3, IL10RB, NIM1K, CDK14, GPR87, BEND2, KLRK1, KIF6, SHLD1, ZNF721, KRAS, B2M, KYAT3, SDHAF2, KIAA0825, PTEN, TMPO, ACVR1B, SLC26A5, NUDT13, PTPN2, ZNF14, ATM, RORB, TP53, PIK3CA, ZNF709, SMKR1, RETREG1, ZNF879, GDA, CHRND, ZNF729, SHMT1, ZNF846, ZNF726, APOBEC3C, ARV1, PCDHGA4, TGFBR2, TMEM273, PDIA3, OST4, MAP2K4, APC, NPR2, CISD3, FBXW7, NT5C3A, EFTUD2, VARS1, SPZ1, FRS3, RYK
Column: bty511_supplementary_table_5.xlsx-CRC-hgnc_symbol
Caption: S4. Top-50 candidates for ncdDetect and ExInAtor for all cancer-specific cohorts are presented in **Supplementary Table S5**  Click here for additional data file

Genes (88): MSANTD3, FRMD6, SMAD3, DEFB132, HLA-B, ZPLD1, TRIR, NDP, GOLGA6L2, ANKRD36, PRB3, NT5E, PLA2G6, SPEN, TCP11L2, TEX15, NPHP4, CYP51A1, PWWP3A, PTEN, CLEC4C, UGT1A9, LIMD1, NSRP1, SLC25A35, ATP6V1C1, LCA5L, CDK12, SUGP1, CDH1, UGT1A6, DRAM1, FGF6, GNPDA1, TP53, KCNAB1, B3GAT3, UGT1A1, ENPP7, ZNF717, BCLAF1, TEX2, UGT1A8, ADAMDEC1, GYPB, TPRX1, NRXN3, LCP2, UGT1A4, NWD1, PRUNE1, FBXW7, SRSF3, BNIP3L, UGT1A7, REC8, GPSM2, UBXN2A, WASF1, OR4K2, CYP7B1, HSPA12A, GAMT, PLIN4, RFX1, TMEM267, PIK3CA, CNTNAP5, UQCR10, SPINT3, AKT1, HS3ST3A1, UGT1A10, FAM199X, CBFB, DRC5, RIT2, MAP3K9, CD69, PRSS3, TMPRSS4, CD9, SPRR2F, CSN1S1, ZNF676, ZNF425, KRTAP5-5, CEACAM21
Column: bty511_supplementary_table_5.xlsx-BRCA-ensembl_gene_id
Caption: S4. Top-50 candidates for ncdDetect and ExInAtor for all cancer-specific cohorts are presented in **Supplementary Table S5**  Click here for additional data file

Genes (90): SLC25A35, TPRX1, OR4K2, PRUNE1, PRB3, ANKRD36, UGT1A7, SPRR2F, CDH1, ZNF676, TEX2, UQCR10, PTEN, REC8, BNIP3L, LIMD1, ENPP7, DRAM1, GNPDA1, TP53, SRSF3, UGT1A6, CD69, CYP7B1, CYP51A1, FAM199X, UGT1A3, CD9, UGT1A1, SMAD3, RFX1, HSPA12A, DRC5, TMPRSS4, GOLGA6L2, KCNAB1, TCP11L2, PLIN4, ZNF280B, NDP, TRIR, AKT1, SPEN, PIK3CA, GYPB, UGT1A8, MAP3K9, KRTAP5-5, ATP6V1C1, SPINT3, CLEC4C, FBXW7, PLA2G6, NPHP4, UGT1A5, MSANTD3, GAMT, TMEM267, CNTNAP5, GPSM2, FGF6, BCLAF1, LCA5L, UGT1A10, LCP2, CSN1S1, NWD1, CEACAM21, NT5E, CBFB, UGT1A9, SUGP1, TEX15, DEFB132, ZPLD1, HLA-B, HS3ST3A1, RIT2, ZNF425, WASF1, FRMD6, B3GAT3, CDK12, UBXN2A, NRXN3, UGT1A4, PRSS3, NSRP1, ADAMDEC1, ZNF717
Column: bty511_supplementary_table_5.xlsx-BRCA-hgnc_symbol
Caption: S4. Top-50 candidates for ncdDetect and ExInAtor for all cancer-specific cohorts are presented in **Supplementary Table S5**  Click here for additional data file

Genes (93): POTEM, PDE3B, ANKRD18A, PANK3, SPECC1L, GNB1L, RHOB, NXPH2, MPHOSPH10, BRWD1, JUNB, ZNF624, ASXL2, SFTPB, RPRD2, MXD4, KLHDC4, NUP205, SORBS3, CAMKK2, MOAP1, CCM2, GPR55, TMEM184A, FGFR3, MUC4, SOX5, F2RL1, ERCC2, PIGG, CDKN1A, LRCH3, KIF3B, CTSG, ARL14EPL, SLA2, RNLS, PDE4DIP, ELP5, CHST8, NDRG4, MCM3AP, TIPE3, RIMKLB, HIVEP1, CHODL, CFAP298, FHL2, ZNF37A, ALPI, ZNF626, AFF3, MIB1, CEP131, TCAP, CRNKL1, NSMCE2, STXBP5, SPTSSA, CCDC40, PSCA, RPL11, CIAO2A, FAM120A, SNX8, TP53, GJA3, LDAF1, TNFSF8, DRG2, HCFC1R1, SVIL, EDEM1, RPL10, ZFP36L2, SP4, CCDC69, P3H2, TMBIM6, DNAAF11, ATP11A, SAMD4A, FAM81A, ANKRD2, PRELID2, MGP, SARNP, CENPI, TBCC, RXRA, MTX3, HOOK3, KDM6A
Column: bty511_supplementary_table_5.xlsx-BLCA-ensembl_gene_id
Caption: S4. Top-50 candidates for ncdDetect and ExInAtor for all cancer-specific cohorts are presented in **Supplementary Table S5**  Click here for additional data file

Genes (93): TMEM184A, SORBS3, ASXL2, TCAP, CRNKL1, NXPH2, ARL14EPL, ZNF624, GNB1L, RHOB, RIMKLB, ZNF626, FGFR3, MGP, TP53, CHST8, MOAP1, NDRG4, DRG2, GJA3, CFAP298, NUP205, PANK3, SLA2, TIPE3, PDE3B, RPRD2, MCM3AP, STXBP5, ERCC2, CCDC69, SPTSSA, SAMD4A, ANKRD2, HOOK3, POTEG, PSCA, FAM120A, SVIL, RPL11, CTSG, FAM81A, HCFC1R1, ATP11A, MIB1, ELP5, SFTPB, PDE4DIP, SOX5, KIF3B, EDEM1, HIVEP1, CCDC40, RXRA, CDKN1A, RNLS, CHODL, SARNP, GPR55, MTX3, MPHOSPH10, KLHDC4, LDAF1, CAMKK2, ZFP36L2, MXD4, CENPI, PIGG, ZNF37A, TNFSF8, SPECC1L, BRWD1, JUNB, AFF3, FHL2, F2RL1, TBCC, KDM6A, PRELID2, P3H2, SP4, NSMCE2, CEP131, RPL10, TMBIM6, LRCH3, DNAAF11, SNX8, MUC4, CCM2, CIAO2A, ALPI, ANKRD18A
Column: bty511_supplementary_table_5.xlsx-BLCA-hgnc_symbol
Caption: S4. Top-50 candidates for ncdDetect and ExInAtor for all cancer-specific cohorts are presented in **Supplementary Table S5**  Click here for additional data file

Genes (82): PBRM1, RPL8, NDUFAF8, CIB3, PCDHGA2, ULBP1, C1QTNF7, BRAF, IDH1, AKAP4, DSG3, NPLOC4, BCLAF1, TMEM230, GXYLT1, NDUFV2, PCDHGA9, BCL2L11, STK32A, CDYL, MRM3, KRAS, CYP1A2, CTNNB1, SDHAF2, UQCRH, PRSS3, ZDHHC17, SH2D1B, ACVR1B, PCDHGA1, CALML5, ADAM28, PTEN, STK11, TMEM273, FCF1, PIK3CA, MGAT4D, PABPC1, CDKN2A, ACTB, APC, OGG1, KRTAP19-5, TP53, CPZ, VHL, RB1, SMAD4, EYA4, NFE2L2, TRIQK, CLEC5A, GPR63, MDP1, RPL10, TYW3, ADIG, RAB3B, FKBP6, IL10RB, PCDHGA8, SPACA4, AKT1, RAC1, SAXO2, PCDHGB3, ELFN2, NRAS, PCDHGA11, STX12, ZNF605, FBXW7, FCGR3A, GPR87, NEDD8-MDP1, KEAP1, MAGEA6, FAM227B, DCDC2C, B2M
Column: bty511_supplementary_table_5.xlsx-PANCAN-ensembl_gene_id; bty511_supplementary_table_5.xlsx-PANCAN-hgnc_symbol
Caption: S4. Top-50 candidates for ncdDetect and ExInAtor for all cancer-specific cohorts are presented in **Supplementary Table S5**  Click here for additional data file

Genes (13): ARHGEF18, TERT, SYF2, SPATC1L, GMCL1, FTH1, OR4K17, SPN, KDM5A, URB1, SMUG1, CDC20, RPL13A
Column: bty511_supplementary_table_6.xlsx-ncdDetect-id
Caption: ncdDetect both call the three candidates TERT, AP003733.1 and RPL13A significant (q < 0.10) (**Supplementary Table S6**)  Click here for additional data file

Genes (14): AP2A1, RPL13A, HLA-DRB5, MUC3A, KLHL11, FEM1A, ADRB3, OR7G3, TERT, C6orf62, VCPIP1, HLA-DRB1, TMEM121B, FRG2B
Column: bty511_supplementary_table_6.xlsx-LARVA-id
Caption: ncdDetect both call the three candidates TERT, AP003733.1 and RPL13A significant (q < 0.10) (**Supplementary Table S6**)  Click here for additional data file

Paper: PMC6330011
